Source: Rummagene, which extracts columns of genes from supplementary tables. Genes are given as human symbols even where the study used another organism, and not in the table's order.

Genes (921): A1BG A4GALT AADACL4 ABCA12 ABCC2 ABCG2 ABLIM3 ACOX2 ACP5 ACSL5 ACTA2 ACVR1C ADAM2 ADAM23 ADAMDEC1 ADAMTS1 ADAMTS10 ADAMTS16 ADAMTS19 ADAMTS5 ADCY2 ADCY4 ADGRD1 ADGRF1 ADGRG2 ADGRL3 ADGRL4 ADH1C ADIRF ADRA1B ADRA2A ADSS1 AGBL4 AGTR1 AHRR AJM1 AK1 AK5 AKR1B10 AKR1C1 AKR1C3 ALDH1A3 ALDOB ALDOC ALOX15B ALOX5 AMDHD1 AMZ1 ANGPTL2 ANGPTL3 ANKH ANO7 ANXA1 APCDD1 APCS APLN APLP1 APOA2 APOB APOBEC2 APOD AQP10 AR ARHGAP11B ARHGDIB ARL10 ARSF ARSH ARSJ ART4 ART5 ARTN ASB2 ATOH8 ATP12A ATP4B ATP6V0A4 ATP6V1B1 ATP6V1G2 AVPR1A B3GAT1 B3GNT6 BARX2 BATF BCL11A BDKRB2 BDNF BEND5 BGN BMP5 BRINP1 BST1 BTN3A1 BTN3A3 C1R C1orf167 C22orf31 C2CD4B C2CD4C C4BPB C6orf141 C6orf15 CA9 CACHD1 CACNB3 CADM1 CALML6 CALY CARD16 CARMIL2 CASP1 CATSPERT CCDC141 CCDC150 CCDC154 CCDC183 CCDC60 CCL15 CCL28 CCN4 CCND2 CCR1 CCR3 CCRL2 CD101 CD200 CD24 CD274 CD300A CD37 CD70 CDA CDH10 CDH2 CDH7 CDHR1 CDIP1 CDKN1A CDKN1C CDO1 CEACAM5 CENPF CER1 CFAP97D2 CFP CGAS CGREF1 CH25H CHCHD10 CHGA CHN1 CHRD CHRM2 CHRM3 CHRNA2 CHST11 CHST2 CHST4 CIMAP1C CKB CLCA2 CLDN18 CLDN5 CLDN8 CLIC2 CLIC3 CLMN CNN3 CNR1 CNTLN CNTN5 COCH COL14A1 COL16A1 COL19A1 COL2A1 COL3A1 COL5A1 COL8A1 COL9A2 COMTD1 CORIN COXFA4L2 CP CPA1 CPLX2 CPS1 CRABP2 CRACD CRISP3 CRISPLD1 CRP CRYAB CSAG1 CSAG3 CSRNP3 CSTA CTHRC1 CTNNA2 CTNNA3 CTSF CTSV CXCL10 CXCL13 CXCL2 CXCL3 CXCL6 CXCR6 CYB5R2 CYGB CYP1A1 CYP1A2 CYP1B1 CYP2A7 CYP2B6 CYP2W1 CYP4B1 CYRIA DAAM2 DAB1 DACH2 DCDC2 DCLK1 DCLK2 DCN DDIT4L DEGS2 DEPTOR DIO2 DIRAS3 DMBT1 DMC1 DMTN DNAH8 DOK5 DOK6 DPP10 DPYSL3 DSC2 DSP DUOX2 DUOXA2 DYSF EBF3 EBF4 EDA2R EEF1A2 EFEMP2 EGLN3 ELMO1 EMILIN2 EMP3 ENO2 ENPP1 ENPP6 ENTPD2 EPDR1 EPHA6 ERO1A ERP27 ESPN EVPL EXTL1 F5 FAH FAM169A FAM171A2 FAM184B FAM240C FAM3D FAM53A FBLN1 FBN2 FBN3 FBXO17 FBXO32 FES FGD3 FGF11 FGF9 FGFBP1 FKBP6 FLG FLNC FLT4 FMN1 FMNL3 FMOD FOXC1 FOXE1 FOXF2 FREM1 FREM2 FREM3 FRMD4B FRMPD2 FRRS1 FRZB FST FSTL1 FSTL5 FUOM FXYD3 FXYD6 GABRB2 GABRR1 GALR1 GAS6 GAS7 GBP6 GCNT1 GCNT3 GJA1 GJA5 GJC1 GLDC GLI3 GLIPR2 GLOD5 GLRX GLTPD2 GMPR GNA15 GNG2 GOLGA8A GOLGA8M GOLGA8Q GOLGA8S GOLGA8T GOPC GPNMB GPR158 GPR161 GPR171 GPR173 GPRC5B GPX2 GREB1 GREM2 GREP1 GRID2 GRK1 GRM4 GRP GSDMC GSTA2 GUCY1A2 H1-4 H2AC13 H2AC14 H2AC15 H2BC8 H3C10 H4C8 HAGHL HAL HAPLN1 HAVCR1 HES7 HFM1 HLX HMGCLL1 HOPX HOXA3 HPGD HS3ST6 HSD17B2 HTR1E HTR2C HUNK HYAL1 HYAL4 ID1 IDO2 IFITM1 IFITM10 IFITM2 IGDCC3 IGFBP3 IGFBP6 IGFBP7 IGFN1 IGSF9B IL13RA2 IL1B IL1RAP IL6 INHA INHBB INKA2 INPP5D INPP5F INSM1 IRS4 ITGA4 ITGA5 ITGA8 ITGA9 ITGB1BP2 ITGB2 ITGB7 ITLN2 ITPKA ITPRID1 IVL IYD IZUMO4 JAML KANK4 KCNC3 KCND2 KCND3 KCNG2 KCNG3 KCNH8 KCNIP4 KCNJ2 KCNMA1 KCNMB2 KCNMB4 KCNQ2 KCNT2 KCTD14 KDR KIF15 KIFC1 KIRREL1 KISS1R KLF11 KLF2 KLHDC7A KLHL1 KLHL29 KLHL3 KLHL38 KLK12 KRT23 KRTAP19-3 KRTAP7-1 KYNU LANCL3 LAPTM5 LARGE1 LARP6 LCN15 LCN2 LDB3 LDHA LEF1 LEFTY1 LGALS7B LGI1 LGI3 LGI4 LIMD2 LINGO1 LIPG LMX1B LOC102725191 LOC112694756 LOX LOXL1 LOXL2 LRATD1 LRFN1 LRFN5 LRP2 LRP4 LRRC4C LRRC7 LY9 MACROD2 MACROH2A2 MAGEA12 MAGEA2 MAGEA3 MAGEA4 MAGEL2 MAMLD1 MAN1A1 MAPK11 MAPK12 MAPK4 MARS2 MC4R MDGA1 MDGA2 MEF2C MEIOB MEIOSIN MEIS2 METRN MEX3D MFAP2 MFAP3L MFAP4 MGAM MGAT4C MMP10 MMP23B MNMIP1 MNS1 MNX1 MOB3A MOCOS MOXD1 MS4A15 MSI1 MT1F MTMR7 MTMR8 MUC13 MUC19 MUSK MX2 MXRA5 MYBPHL MYCN MYLK2 MYO16 MYO3A MYO3B MYOM2 MYOM3 MYRIP NACAD NAT1 NAT2 NCCRP1 NCOA7 NDNF NDRG1 NEFL NES NEURL1B NEUROG3 NFIX NHLH2 NID2 NINJ2 NIPSNAP3B NKAPL NKX1-2 NLGN1 NLGN2 NLRP2 NMI NMNAT2 NMU NNAT NNMT NOVA1 NPL NPPB NPR1 NPR3 NQO1 NR5A1 NRGN NRXN3 NT5E NTN1 NTNG1 NUDT16 NXNL2 NXPH2 NXPH3 OAF OCA2 OLFML2A OLFML2B OLFML3 ONECUT1 OPRK1 OR8G3 OR8G5 OTUD7A P4HA1 PABPC4L PAEP PAPPA PARVB PCDH18 PCDH19 PCDHB11 PCDHB12 PCDHGA10 PCDHGB6 PCP4 PCSK1 PCSK1N PCSK9 PCYT1B PDCL2 PDE10A PDE3A PDE3B PDE4B PDE8B PDK1 PDK4 PDLIM4 PDPN PERCC1 PFKFB4 PGC PGGHG PHETA2 PHOX2B PIEZO2 PIGZ PITPNM3 PITX1 PITX2 PIWIL1 PKD1L2 PLA1A PLAAT2 PLAUR PLBD1 PLCB1 PLCH2 PLD6 PLEKHS1 PLOD2 PLTP PNCK PNLIPRP3 PNMA2 PNMA8B PNMT PODN PODNL1 POFUT4 PON3 POU5F1 POU6F2 PPEF1 PPFIA4 PPP1R3G PPP4R4 PPY PRDM1 PRDM16 PRELID2 PREX2 PROC PROM2 PRPH2 PRR5L PRRT2 PRSS35 PRTFDC1 PTCHD4 PTH1R PTK6 PTN PTPN20 PTPRB PTPRG PTPRR PTPRZ1 PTX3 RAB3C RAB42 RAD9B RAI2 RAMP2 RASL10B RASL11A RBM20 RBM43 RBM46 RCN3 RGCC RGPD2 RGS4 RGS5 RIMKLA RIMS1 RIPOR2 RIPPLY3 RLN3 ROBO2 RORB RRM2B RSPO2 RSPO3 RTN4RL1 RTN4RL2 RWDD2B S100A9 SAA1 SAA2 SAA4 SALL3 SAMD9 SAPCD2 SCARA3 SCD SCD5 SCGB1A1 SCN3A SCN4B SCUBE3 SDR42E1 SEMA3A SEMA3D SEMA5B SEMA6D SERPINA11 SERPINA5 SERPINA7 SERPINB2 SFRP4 SFTPC SGSM1 SH3BP5 SH3RF3 SHANK3 SHF SHROOM1 SIM1 SIM2 SIX1 SIX2 SLA SLAMF7 SLC13A3 SLC15A1 SLC16A3 SLC1A6 SLC22A4 SLC26A9 SLC27A6 SLC28A3 SLC2A1 SLC2A14 SLC2A2 SLC2A3 SLC30A10 SLC31A2 SLC34A2 SLC39A4 SLC45A1 SLC46A2 SLC46A3 SLC4A4 SLC51B SLC5A12 SLC6A1 SLC6A13 SLC6A14 SLC6A8 SLC9A2 SLC9C2 SLCO1A2 SLCO5A1 SLIT2 SLITRK5 SLITRK6 SMIM1 SMIM10 SMIM10L3 SMIM38 SMO SMOC1 SNAI2 SNAP25 SNED1 SOCS2 SORBS3 SORCS2 SOSTDC1 SOX21 SOX5 SP4 SPACA4 SPAG4 SPOCK3 SPP1 SPRED3 SPX SRD5A1 SRXN1 SRY SSC5D SSTR2 ST3GAL2 STC1 STC2 STUM SUGCT SULF2 SULT1A1 SULT1A2 SULT1A4 SULT1C4 SULT1E1 SV2B SYDE1 SYK SYN3 SYT2 SYT4 TACR1 TAF9B TAT TBX1 TCEAL7 TCN1 TDRD10 TDRD9 TENM4 TET1 TF TFAP2A TFEB TFEC TGFBR3L THSD4 THSD7A TIAM1 TINAG TLCD3B TM4SF1 TMCC3 TMEFF1 TMEM150C TMEM156 TMEM178B TMEM220 TMEM229B TMEM255A TMEM255B TMEM35A TMEM45A TMEM45B TMEM52B TMEM63C TMEM86A TMIGD3 TMOD1 TMSB15A TMSB15C TNC TNFAIP3 TNFRSF10C TNFRSF11A TNFSF10 TNNT2 TNNT3 TNS1 TOX TPH1 TRABD2A TRIM55 TRIM9 TRPM3 TRPV6 TSHZ1 TSPAN11 TSPAN12 TSPAN5 TSPOAP1 TTC28 TUB TUBA3E TUBB1 TUBB2B TUBB8 TYMP UGT1A1 UGT2B11 UGT8 ULBP2 UMODL1 UNC13C UNC5B UNC5C VDR VEGFA VIM VIPR1 VIT VSIG2 VSIR VWA2 VWA5B2 WDR72 WDR87 WFDC12 WNT1 WNT11 WNT5A WT1 XAGE2 XCL1 XKR5 YPEL1 ZBED3 ZBTB7C ZFP28 ZFP37 ZFP42 ZFP57 ZFP69B ZMAT3 ZNF229 ZNF300 ZNF365 ZNF385B ZNF395 ZNF519 ZNF572 ZNF662 ZNF732 ZNF737 ZNF850 ZNF880 ZSCAN4
Column: elife-64430-supp2.xlsx-Analysis_Ready_Molecules-Analysis_Ready_Molecules_for_My_Projects-_20200928_Brad_Johnson-_mut_vs_wt_d702factor_2x_q05
Caption: in multiple pathways controlled by inflammatory cytokines like IL1β, IL6, IL17, and others (see **Supplementary file 2**)  Ingenuity pathway analysis (IPA) results comparing D70 dyskeratosis congenita to wild type iPSC-derived type II alveolar epithelial (iAT2) cells.These tables provide the unedited output of the IPA. The summary tab lists metadata associated with the analysis. The ‘analysis ready molecules’ lists the differentially expressed genes that differed in expression greater than twofold and were associated with an adjusted p-value < 0.05 from D70 mutant iAT2 cells (DEG list). The ‘canonical pathways tab’ lists pathways curated from the literature and the p-value for enrichment using the DEG list used in the IPA. The ‘upstream regulators’ tab lists the transcription factors, cytokines, and other genetic regulators whose target genes are in the DEG list. ‘Causal networks’ seeks to build a regulatory network based off of the ‘upstream regulators’ to identify master regulators of the DEG list. For more information on interpreting ingenuity analysis results see Krämer et al., 2014

Genes (911): A1BG A4GALT AADACL4 ABCA12 ABCC2 ABCG2 ABLIM3 ACOX2 ACP5 ACSL5 ACTA2 ACVR1C ADAM2 ADAM23 ADAMDEC1 ADAMTS1 ADAMTS10 ADAMTS16 ADAMTS19 ADAMTS5 ADCY2 ADCY4 ADGRD1 ADGRF1 ADGRG2 ADGRL3 ADGRL4 ADH1C ADIRF ADRA1B ADRA2A ADSS1 AGBL4 AGTR1 AHRR AJM1 AK1 AK5 AKR1B10 AKR1C3 ALDH1A3 ALDOB ALDOC ALOX15B ALOX5 AMDHD1 AMZ1 ANGPTL2 ANGPTL3 ANKH ANO7 ANXA1 APCDD1 APCS APLN APLP1 APOA2 APOB APOBEC2 APOD AQP10 AR ARHGAP11B ARHGDIB ARL10 ARSF ARSH ARSJ ART4 ART5 ARTN ASB2 ATOH8 ATP12A ATP4B ATP6V0A4 ATP6V1B1 ATP6V1G2 AVPR1A B3GAT1 B3GNT6 BARX2 BATF BCL11A BDKRB2 BDNF BEND5 BGN BMP5 BRINP1 BST1 BTN3A1 BTN3A3 C1R C1orf167 C22orf31 C2CD4B C2CD4C C4BPB C6orf141 C6orf15 CA9 CACHD1 CACNB3 CADM1 CALML6 CALY CARD16 CARMIL2 CASP1 CATSPERT CCDC141 CCDC150 CCDC154 CCDC183 CCDC60 CCL15 CCL28 CCN4 CCND2 CCR1 CCR3 CCRL2 CD101 CD200 CD24 CD274 CD300A CD37 CD70 CDA CDH10 CDH2 CDH7 CDHR1 CDIP1 CDKN1A CDKN1C CDO1 CEACAM5 CENPF CER1 CFAP97D2 CFP CGAS CGREF1 CH25H CHCHD10 CHGA CHN1 CHRD CHRM2 CHRM3 CHRNA2 CHST11 CHST2 CHST4 CIMAP1C CKB CLCA2 CLDN18 CLDN5 CLDN8 CLIC2 CLIC3 CLMN CNN3 CNR1 CNTLN CNTN5 COCH COL14A1 COL16A1 COL19A1 COL2A1 COL3A1 COL5A1 COL8A1 COL9A2 COMTD1 CORIN COXFA4L2 CP CPA1 CPLX2 CPS1 CRABP2 CRACD CRISP3 CRISPLD1 CRP CRYAB CSAG1 CSRNP3 CSTA CTHRC1 CTNNA2 CTNNA3 CTSF CTSV CXCL10 CXCL13 CXCL2 CXCL3 CXCL6 CXCR6 CYB5R2 CYGB CYP1A1 CYP1A2 CYP1B1 CYP2B6 CYP2W1 CYP4B1 CYRIA DAAM2 DAB1 DACH2 DCDC2 DCLK1 DCLK2 DCN DDIT4L DEGS2 DEPTOR DIO2 DIRAS3 DMBT1 DMC1 DMTN DNAH8 DOK5 DOK6 DPP10 DPYSL3 DSC2 DSP DUOX2 DUOXA2 DYSF EBF3 EBF4 EDA2R EEF1A2 EFEMP2 EGLN3 ELMO1 EMILIN2 EMP3 ENO2 ENPP1 ENPP6 ENTPD2 EPDR1 EPHA6 ERO1A ERP27 ESPN EVPL EXTL1 F5 FAH FAM169A FAM171A2 FAM184B FAM3D FAM53A FBLN1 FBN2 FBN3 FBXO17 FBXO32 FES FGD3 FGF11 FGF9 FGFBP1 FKBP6 FLG FLNC FLT4 FMN1 FMNL3 FMOD FOXC1 FOXE1 FOXF2 FREM1 FREM2 FREM3 FRMD4B FRMPD2 FRRS1 FRZB FST FSTL1 FSTL5 FUOM FXYD3 FXYD6 GABRB2 GABRR1 GALR1 GAS6 GAS7 GBP6 GCNT1 GCNT3 GJA1 GJA5 GJC1 GLDC GLI3 GLIPR2 GLOD5 GLRX GLTPD2 GMPR GNA15 GNG2 GOLGA8Q GOLGA8S GOLGA8T GOPC GPNMB GPR158 GPR161 GPR171 GPR173 GPRC5B GPX2 GREB1 GREM2 GREP1 GRID2 GRK1 GRM4 GRP GSDMC GSTA2 GUCY1A2 H1-4 H2AC13 H2AC14 H2AC15 H2BC8 H3C10 H3C4 H4C8 HAGHL HAL HAPLN1 HAVCR1 HES7 HFE HFM1 HLX HMGCLL1 HOPX HOXA3 HPGD HS3ST6 HSD17B2 HTR1E HTR2C HUNK HYAL1 HYAL4 IDO2 IFITM1 IFITM10 IFITM2 IGDCC3 IGFBP3 IGFBP6 IGFBP7 IGFN1 IGSF9B IL13RA2 IL1B IL1RAP IL6 INHA INHBB INKA2 INPP5D INPP5F INSM1 IRS4 ITGA4 ITGA5 ITGA8 ITGA9 ITGB1BP2 ITGB2 ITGB7 ITLN2 ITPKA ITPRID1 IVL IYD IZUMO4 JAML KANK4 KCNC3 KCND2 KCND3 KCNG2 KCNG3 KCNH8 KCNIP4 KCNJ2 KCNMA1 KCNMB2 KCNMB4 KCNQ2 KCNT2 KCTD14 KDR KIF15 KIFC1 KIRREL1 KISS1R KLF11 KLF2 KLHDC7A KLHL1 KLHL29 KLHL3 KLHL38 KLK12 KRT23 KRTAP19-3 KRTAP7-1 KYNU LANCL3 LAPTM5 LARGE1 LARP6 LCN15 LCN2 LDB3 LDHA LEF1 LEFTY1 LGI1 LGI3 LGI4 LIMD2 LINGO1 LIPG LMX1B LOC102725191 LOC112694756 LOX LOXL1 LOXL2 LRATD1 LRFN1 LRFN5 LRP2 LRP4 LRRC4C LRRC7 LY9 MACROD2 MACROH2A2 MAGEA12 MAGEA4 MAGEL2 MAMLD1 MAN1A1 MAPK11 MAPK12 MAPK4 MARS2 MC4R MDGA1 MDGA2 MEF2C MEIOB MEIOSIN MEIS2 METRN MEX3D MFAP2 MFAP3L MFAP4 MGAM MGAT4C MMP10 MMP23B MNMIP1 MNS1 MNX1 MOB3A MOCOS MOXD1 MS4A15 MSI1 MT1F MTMR7 MTMR8 MUC13 MUC19 MUSK MX2 MXRA5 MYBPHL MYCN MYLK2 MYO16 MYO3A MYO3B MYOM2 MYOM3 MYRIP NACAD NAT1 NAT2 NCCRP1 NCOA7 NDNF NDRG1 NEFL NES NEURL1B NEUROG3 NFIX NHLH2 NID2 NINJ2 NIPSNAP3B NKAPL NKX1-2 NLGN1 NLGN2 NLRP2 NMI NMNAT2 NMU NNAT NNMT NOVA1 NPL NPPB NPR1 NPR3 NQO1 NR5A1 NRGN NRXN3 NT5E NTN1 NTNG1 NUDT16 NXNL2 NXPH2 NXPH3 OAF OCA2 OLFML2A OLFML2B OLFML3 ONECUT1 OPRK1 OR8G3 OR8G5 OTUD7A P4HA1 PABPC4L PAEP PAPPA PARVB PCDH18 PCDH19 PCDHB11 PCDHB12 PCDHGA10 PCDHGB6 PCP4 PCSK1 PCSK1N PCSK9 PCYT1B PDCL2 PDE10A PDE3A PDE3B PDE4B PDE8B PDK1 PDK4 PDLIM4 PDPN PERCC1 PFKFB4 PGC PGGHG PHETA2 PHOX2B PIEZO2 PIGZ PITPNM3 PITX1 PITX2 PIWIL1 PKD1L2 PLA1A PLAAT2 PLAUR PLBD1 PLCB1 PLCH2 PLD6 PLEKHS1 PLOD2 PLTP PNCK PNLIPRP3 PNMA2 PNMA8B PNMT PODN PODNL1 POFUT4 PON3 POU5F1 POU6F2 PPEF1 PPFIA4 PPP1R3G PPP4R4 PPY PRDM1 PRDM16 PRELID2 PREX2 PROC PROM2 PRPH2 PRR5L PRRT2 PRSS35 PRTFDC1 PTCHD4 PTH1R PTK6 PTN PTPN20 PTPRB PTPRG PTPRR PTPRZ1 PTX3 RAB3C RAB42 RAD9B RAI2 RAMP2 RASL10B RASL11A RBM20 RBM43 RBM46 RCN3 RGCC RGS4 RGS5 RIMKLA RIMS1 RIPOR2 RIPPLY3 RLN3 ROBO2 RORB RRM2B RSPO2 RSPO3 RTN4RL1 RTN4RL2 RWDD2B S100A9 SAA1 SAA2 SAA4 SALL3 SAMD9 SAPCD2 SCARA3 SCD SCD5 SCGB1A1 SCN3A SCN4B SCUBE3 SDR42E1 SEMA3A SEMA3D SEMA5B SEMA6D SERPINA11 SERPINA5 SERPINA7 SERPINB2 SFRP4 SFTPC SGSM1 SH3BP5 SH3RF3 SHANK3 SHF SHROOM1 SIM1 SIM2 SIX1 SIX2 SLA SLAMF7 SLC13A3 SLC15A1 SLC16A3 SLC1A6 SLC22A4 SLC26A9 SLC27A6 SLC28A3 SLC2A1 SLC2A14 SLC2A2 SLC2A3 SLC30A10 SLC31A2 SLC34A2 SLC39A4 SLC45A1 SLC46A2 SLC46A3 SLC4A4 SLC51B SLC5A12 SLC6A1 SLC6A13 SLC6A14 SLC6A8 SLC9A2 SLC9C2 SLCO1A2 SLCO5A1 SLIT2 SLITRK5 SLITRK6 SMIM1 SMIM10 SMIM38 SMO SMOC1 SNAI2 SNAP25 SNED1 SOCS2 SORBS3 SORCS2 SOSTDC1 SOX21 SOX5 SP4 SPACA4 SPAG4 SPOCK3 SPP1 SPRED3 SPX SRD5A1 SRXN1 SRY SSC5D SSTR2 ST3GAL2 STC1 STC2 STUM SUGCT SULF2 SULT1A1 SULT1A2 SULT1C4 SULT1E1 SV2B SYDE1 SYK SYN3 SYT2 SYT4 TACR1 TAF9B TAT TBX1 TCEAL7 TCN1 TDRD10 TDRD9 TENM4 TET1 TF TFAP2A TFEB TFEC TGFBR3L THSD4 THSD7A TIAM1 TINAG TLCD3B TM4SF1 TMCC3 TMEFF1 TMEM150C TMEM156 TMEM178B TMEM220 TMEM229B TMEM255A TMEM255B TMEM35A TMEM45A TMEM45B TMEM52B TMEM63C TMEM86A TMIGD3 TMOD1 TMSB15A TNC TNFAIP3 TNFRSF10C TNFRSF11A TNFSF10 TNNT2 TNNT3 TNS1 TOX TPH1 TRABD2A TRIM55 TRIM9 TRPM3 TRPV6 TSHZ1 TSPAN11 TSPAN12 TSPAN5 TSPOAP1 TTC28 TUB TUBA3E TUBB1 TUBB2B TUBB8 TYMP UGT1A1 UGT1A3 UGT2B11 UGT8 ULBP2 UMODL1 UNC13C UNC5B UNC5C VDR VEGFA VIM VIPR1 VIT VSIG2 VSIR VWA2 VWA5B2 WDR72 WDR87 WFDC12 WNT1 WNT11 WNT5A WT1 XAGE2 XCL1 XKR5 YPEL1 ZBED3 ZBTB7C ZFP28 ZFP37 ZFP42 ZFP57 ZFP69B ZMAT3 ZNF229 ZNF300 ZNF365 ZNF385B ZNF395 ZNF519 ZNF572 ZNF662 ZNF730 ZNF732 ZNF737 ZNF850 ZNF880 ZSCAN4
Column: elife-64430-supp2.xlsx-Analysis_Ready_Molecules-Unnamed_1

Genes (1372): A2M ABCA1 ABCB6 ABCC4 ABCD2 ABCG1 ABHD5 ABRAXAS2 ACE2 ACER1 ACKR3 ACOD1 ACOX1 ACSL4 ACSL6 ACTA2 ACTN4 ACVR1 ACVR2B ADA ADAM10 ADAM15 ADAM17 ADAMTS12 ADAMTS18 ADCYAP1 ADORA2B ADRA1A ADRA1B ADRA1D AGER AGT AGTRAP AHR AHRR AHSA1 AIF1 AIP AIRE AKIRIN2 AKT1 AKT2 ALB ALDH1A2 ALK AMBP ANG ANGPT1 ANKH ANKRD42 ANXA1 ANXA2 ANXA7 AOPEP APBA3 APC APEX1 APOD APOE APOL1 APP AQP4 AR AREG ARHGAP21 ARHGAP35 ARID1A ARID3B ARID5A ARK2C ARL5B ARMC10 ARNT ARNT2 ARRB1 ARRB2 ASB9 ASH1L ASXL2 ATF3 ATF4 ATG16L1 ATG7 ATN1 ATP8A2 AXIN1 AXL AZGP1 B3GAT2 B3GNT2 BACH2 BAG2 BAG4 BAK1 BANF1 BANP BCAP31 BCL10 BCL2 BCL2L1 BCL2L11 BCL2L12 BCL3 BDNF BGLAP BGN BIRC5 BMP1 BMP2 BMP4 BMP6 BMP7 BMPR1B BMX BPIFA1 BRCA1 BRD2 BRD4 BRD7 BRMS1 BSG BSN BTK BTRC C1QA C1QTNF1 C1QTNF4 C2CD5 C3 C5 C5AR1 C5AR2 C6 C7 C9 CABLES1 CALR CAMK2D CAMP CARD9 CARF CASP1 CASP8 CASR CAV1 CAV3 CBFB CBX2 CBX5 CBX7 CCK CCL11 CCL2 CCL22 CCL3 CCL3L3 CCL5 CCN1 CCN2 CCN5 CCND1 CCNH CCNI CCR1 CCR2 CCR5 CD163 CD24 CD27 CD28 CD300LF CD36 CD38 CD40LG CD44 CD70 CD9 CDH1 CDH2 CDH5 CDK5 CDK6 CDK9 CDKN1A CDKN2A CDR2 CDT1 CDX2 CEACAM1 CEACAM21 CEACAM5 CEACAM6 CEACAM7 CEBPA CEBPB CEBPD CEP290 CERK CERS5 CES1 CFH CFTR CGA CGAS CHADL CHD1 CHD4 CHGB CHI3L1 CHMP4C CHRNA7 CHUK CIP2A CIRBP CISH CITED2 CLC CLCA2 CLCN5 CLDN7 CLEC10A CLEC11A CLEC1B CLEC4D CLEC4E CLEC6A CLIC1 CLIC4 CLOCK CLTC CMA1 CMPK2 CMTM4 CMTM6 CNR1 CNTF COCH COLQ COMMD1 COMMD3-BMI1 COPA CORT CPXM1 CR1L CRABP1 CREB1 CREBBP CRH CRHR1 CRHR2 CRYAB CSF1 CSF2 CSF3 CSHL1 CSK CTCF CTH CTNNB1 CTR9 CTSB CTSC CTSG CTSK CTSS CTTN CUEDC2 CUL3 CUL7 CUL9 CUX1 CX3CL1 CXCL12 CXCL2 CXCL3 CXCL6 CXCL8 CXCR2 CXCR4 CXXC1 CXXC5 CYBA CYBB CYP11B2 CYP1A2 CYP1B1 CYP21A2 CYP27B1 CYP2C8 CYP2R1 CYP4F2 DACH1 DAGLA DAZ2 DCAF1 DCN DDB2 DDIT3 DDR1 DDX3X DEF6 DEPDC1 DEPTOR DES DGCR8 DHH DHX8 DICER1 DIO3 DKK1 DLG4 DLL4 DMD DMRT1 DNAJB6 DNAJC14 DNAJC5 DNASE1L3 DNASE2 DNMT1 DNMT3A DNMT3B DOCK8 DPAGT1 DPF2 DPF3 DPP10 DRD2 DRD5 DSCAM DSCAML1 DSP DSPP DUSP1 DUSP5 DVL2 E2F5 EBF2 EBF4 ECM1 ECSIT EDN1 EEF1D EEF2 EFEMP1 EGF EGFR EGLN1 EGR1 EHF EIF2AK1 EIF2AK2 EIF2AK3 EIF3E ENC1 ENPP2 EOMES EP300 EPAS1 EPHB4 EPHX2 EPO ERBB2 ERBB3 ERBB4 EREG ERG ERN1 ERO1A ESR1 ESR2 ESRRB ESRRG ETV5 EVL EXOSC3 EZH2 F12 F13A1 F2 F2R F2RL1 F3 F7 FAM3B FANCA FAS FASN FBLN2 FBXO32 FBXO8 FCGR1A FCGR2A FEM1A FERMT1 FEV FFAR1 FFAR3 FGA FGF1 FGF13 FGF2 FGF4 FGFR1 FGFR2 FGG FH FHL2 FKBPL FLI1 FLT4 FN1 FNDC5 FOS FOSL1 FOSL2 FOXA1 FOXA2 FOXA3 FOXC1 FOXC2 FOXG1 FOXL2 FOXM1 FOXO1 FOXO3 FOXO4 FOXP1 FOXP2 FOXP3 FOXP4 FREM2 FSHR FSIP1 FST FSTL1 FSTL3 FUBP3 FXYD1 FZD2 FZD5 FZD9 G3BP1 GAB1 GABARAPL1 GABBR1 GADD45A GALNT3 GALP GAS2L3 GATA1 GATA2 GATA3 GATA4 GATA6 GATM GBA1 GCK GFER GFUS GH1 GHR GJA1 GLI1 GLI2 GLIPR2 GLIS2 GLRX GMFG GMNN GNA14 GNA15 GNAI3 GNAQ GNB1 GNB2 GNPAT GNRH1 GPBAR1 GPNMB GPR37L1 GPR84 GPRASP1 GPRC6A GPSM3 GPX1 GRAMD4 GRIN2A GRIN3A GRIP1 GRN GRPR GSK3B GSR H2AX H3C14 HAND2 HAVCR2 HBB HBEGF HCAR1 HCAR2 HCN1 HDAC1 HDAC3 HDAC4 HDAC5 HECTD3 HES1 HEXIM1 HGF HIC1 HIF1A HIF1AN HIF3A HIPK1 HIPK2 HLX HMGA1 HMGB1 HMGB2 HMOX1 HNF1A HNF1B HNF4A HNRNPA2B1 HNRNPAB HNRNPM HNRNPU HOXA10 HOXA11 HOXA13 HOXA2 HOXB13 HOXC11 HOXC6 HOXC8 HOXC9 HOXD11 HOXD3 HPX HR HRAS HRH3 HS6ST1 HSD11B1 HSP90AB1 HSPA9 HSPB1 HSPD1 HTATIP2 HTT ICAM1 ICMT ID4 IFIT1 IFITM3 IFNA2 IFNAR1 IFNAR2 IFNB1 IFNE IFNG IFNGR1 IFNLR1 IGF1 IGF2 IGF2BP1 IGFBP2 IGFBP4 IHH IKBKB IKBKE IKBKG IKZF1 IL10 IL10RA IL11 IL11RA IL12B IL13 IL15 IL17A IL17B IL17C IL17F IL17RA IL18 IL18BP IL1A IL1B IL1R1 IL1R2 IL1RN IL2 IL22 IL23A IL26 IL27RA IL32 IL33 IL33R IL36A IL36R IL36RN IL37 IL4 IL5 IL6 IL6R IL7 INAVA ING3 ING4 INHA INHBA INHBB INS INSC INSIG1 IRAK2 IRAK3 IRAK4 IRF3 IRF5 IRF6 IRS1 IRX5 ITGA1 ITGA4 ITGA5 ITGA9 ITGAL ITGB1 ITGB2 ITGB3 ITIH4 ITIH5 JADE1 JAG1 JAG2 JAK2 JUN JUNB JUND KAT5 KCNAB1 KCND3 KCNIP1 KCNK9 KDM1A KDM2B KDM3A KDM3B KDM4B KDM6B KDM8 KIF1B KIF26B KIF4A KIF5A KIT KITLG KL KLF1 KLF11 KLF16 KLF17 KLF2 KLF4 KLF5 KLF6 KLK5 KMT2A KMT2D KNG1 KRAS KRT17 LAMA5 LAMC1 LASP1 LBP LCN2 LDB1 LDLR LECT2 LEF1 LEP LGALS1 LGALS3 LGALS4 LGALS8 LGR4 LGR5 LHCGR LHX1 LHX2 LHX6 LHX9 LIF LILRB3 LILRB4 LIMA1 LIPC LIPG LLGL2 LMAN1 LMNB1 LMO2 LMX1B LPIN1 LPL LRBA LRP1 LRP6 LRRC4C LRRN1 LTA LTB LTB4R LTBR LUM LY6E LY96 MACROH2A1 MAD2L2 MAFB MAP2K1 MAP2K2 MAP2K3 MAP2K4 MAP2K6 MAP2K7 MAP3K1 MAP3K12 MAP3K14 MAP3K3 MAP3K7 MAP3K8 MAPK1 MAPK11 MAPK13 MAPK14 MAPK7 MAPK8 MAPK9 MAPKAPK2 MARCHF6 MARCO MASTL MAX MCAM MDK MDM2 MECOM MECP2 MED1 MED21 MED7 MEF2C MEF2D MEFV MEN1 MEOX2 MEP1A MERTK MESP1 MESP2 MET METRNL MGAT3 MIF MITF MMP10 MMP9 MOG MRPS18B MRTFA MRTFB MSC MSR1 MST1R MSTN MSX2 MTA1 MTBP MTOR MTPN MTUS1 MUC2 MUC4 MVP MYB MYC MYCBP MYD88 MYL11 MYO5A MYOC MYOCD MYOD1 MYT1 MYZAP NAMPT NANOG NAPB NBEAL2 NCF4 NCKAP1L NCOA2 NCOA3 NDRG1 NEDD9 NET1 NEU3 NEUROD1 NEUROG1 NEUROG3 NFAT5 NFATC1 NFATC2 NFATC4 NFE2L2 NFE2L3 NFIA NFIB NFIC NFKB1 NFKBIA NFKBIB NFKBIZ NGF NHERF1 NKX2-1 NKX2-3 NKX2-5 NKX3-1 NLRC3 NLRC4 NLRP12 NLRX1 NMNAT1 NOD1 NOD2 NOG NONO NOS1 NOS2 NOSTRIN NOTCH1 NOTCH3 NOX4 NPC1 NPPC NR1H2 NR1H3 NR1H4 NR1I2 NR1I3 NR2E1 NR3C2 NR4A1 NR5A1 NR5A2 NRAS NREP NRG1 NRIP1 NRN1 NRP1 NSUN6 NT5E NTNG1 NTRK1 NTRK2 NTSR1 NUP62 OGA OGG1 ONECUT2 OPA1 OPCML OPN4 OPRM1 OSM OTUB1 OTX2 P2RX4 P2RX7 P2RY14 PADI2 PADI4 PAK4 PARD3 PARK7 PARP1 PARPBP PARVA PAX3 PAX4 PAX7 PBRM1 PCLAF PCYT1A PDCD10 PDCD4 PDCL3 PDE5A PDGFB PDLIM2 PDPK1 PDS5B PDX1 PEBP1 PELI2 PELI3 PELP1 PF4 PGF PGR PHF20 PHF5A PIAS1 PIAS4 PIK3C2A PIK3CA PIK3CB PIK3R1 PILRA PILRB PIP5K1B PITX2 PKD1 PKD2 PKM PKNOX2 PKP2 PLA2G2D PLA2G5 PLAU PLAUR PLCB4 PLCD1 PLCE1 PLK2 PLOD1 PLTP PLXND1 PMEPA1 PML PNLDC1 PNPLA8 PON2 POR POSTN POU2F1 POU2F2 POU4F1 POU4F2 POU5F1 PPARA PPARD PPARG PPARGC1A PPARGC1B PPIA PPID PPIF PPM1A PPM1L PPP1CA PPP1CC PPP1R13L PPP1R14B PPP2CA PPP3CA PPP3CB PPT1 PRDM1 PRDM16 PRDM4 PRDM8 PRF1 PRG4 PRKAA1 PRKAA2 PRKCA PRKCD PRKCE PRKCI PRKD1 PRKN PRL PRLR PRMT1 PRNP PROC PROK2 PROKR1 PROX1 PRPF19 PSMA2 PSMA7 PSMB11 PSMB8 PSMC4 PSMD6 PSTPIP2 PTAFR PTBP3 PTCH1 PTEN PTGER3 PTGER4 PTGES PTGS1 PTGS2 PTH PTHLH PTK2 PTMS PTPN23 PTPRC PTPRE PTPRJ PURA PYCARD PYHIN1 RABGEF1 RAC1 RAC2 RAD21 RAF1 RALA RAMP1 RARA RARB RARG RARRES2 RASGRP4 RASSF1 RB1CC1 RBPJ RC3H1 RCE1 RDX RELA RET RETNLB RGCC RGMB RGS10 RGS4 RHO RHOB RHOC RHOH RIF1 RIPK1 RLIM RNASEH2B RNASEL RNF31 ROCK1 ROCK2 ROR1 RORA RORC RPS4Y1 RTKN RTN4 RUBCN RUNX1 RUNX2 RUNX3 RXFP1 RXRA RXRB RXRG RYR2 S100A4 S100A6 S100A8 S100A9 S100B SAA1 SAMSN1 SART1 SATB2 SAV1 SBDS SCARB1 SCD SCML2 SCX SCYL2 SDC1 SDC2 SDC4 SELL SELP SELPLG SENP7 SERPINB5 SERPIND1 SERPINE2 SERPINF1 SERPINH1 SETDB1 SFN SFRP1 SFRP2 SFRP4 SFTPA1 SGK1 SH2B1 SHARPIN SHC1 SIAH2 SIGIRR SIGLEC16 SIN3A SIRT1 SIRT3 SIX5 SKP2 SLC29A1 SLC30A9 SLC51A SLC7A2 SMAD1 SMAD2 SMAD3 SMAD4 SMAD7 SMARCA2 SMARCA4 SMARCD3 SMO SMPD1 SMPD2 SMTNL1 SNAI1 SNAI2 SNCA SND1 SNED1 SOCS5 SOCS6 SOD1 SOD3 SOX1 SOX11 SOX2 SOX3 SOX9 SP1 SP3 SPARC SPATA2 SPDEF SPHK1 SPI1 SPIB SPIN1 SPINDOC SPINT1 SPMAP1 SPP1 SPZ1 SQSTM1 SRC SREBF1 SRF SRGN SRPK1 SRPK3 SRSF6 SSPN ST14 ST6GAL1 ST6GALNAC1 ST8SIA1 STAP2 STAT1 STAT2 STAT3 STAT4 STAT5A STAT5B STAU1 STC1 STING1 STK11 STK3 STK38 STK4 STK40 STUB1 STX11 SUCNR1 SULF1 SULT1E1 SUMO2 SUMO3 SUN3 SUPT5H SYN1 SYN2 TAB1 TAC1 TAC4 TAF4 TAF4B TANK TARDBP TBC1D23 TBK1 TBX1 TBX18 TBX3 TBX5 TBXT TCF21 TCF3 TCF4 TCF7L2 TCL1A TEAD1 TEAD2 TEAD3 TEAD4 TEK TERT TET2 TET3 TFAP2C TFCP2 TFEB TFEC TFF2 TFPI2 TFRC TGFA TGFB1 TGFB2 TGFB3 TGFBR1 TGFBR2 TGIF1 THBD THBS1 THBS4 THRB THY1 TICAM1 TIFA TIMP1 TINCR TIPE2 TIPIN TIRAP TLL1 TLR1 TLR10 TLR2 TLR4 TLR5 TLR7 TLR8 TLR9 TLX1 TNC TNF TNFAIP6 TNFAIP8 TNFRSF11A TNFRSF1A TNFRSF1B TNFSF11 TNFSF12 TNFSF4 TNIP1 TP53 TP63 TP73 TPR TPSG1 TPST1 TRA2B TRADD TRAF2 TRAF3 TRAF3IP2 TRAF6 TRAK2 TREM1 TREM2 TRIM28 TRIM38 TRIM59 TRIM72 TRPA1 TRPM2 TRPS1 TRPV4 TRPV6 TSC1 TSC2 TSC22D1 TSHZ3 TUG1 TWIST1 TWIST2 TXN TXNDC2 TXNRD1 UBAP1 UBE2E1 UBE2I UCN UCP2 UNC93B1 UPF2 USF1 USF2 USP12 USP19 USP48 USP7 UXT VCAN VCL VDR VEGFA VEGFC VHL VIP VIPR1 VLDLR VTN WBP2 WDR5 WDR77 WLS WNT1 WNT11 WNT3A WNT5A WNT7A WRN WSB1 WT1 WWTR1 XDH YBX1 ZBP1 ZBTB20 ZBTB5 ZBTB7C ZBTB8A ZC3HAV1 ZEB1 ZFP36 ZKSCAN3 ZMPSTE24 ZNF184 ZNF202 ZNF217 ZNF281 ZNF426 ZNF433
Column: elife-64430-supp2.xlsx-Upstream_Regulators-Unnamed_2

Genes (826): A2M ABCA1 ABCC4 ABHD5 ABI1 ABRAXAS2 ACE2 ACSL3 ACTB ACTL6A ACTN2 ACTN4 ADAMTS18 ADAMTS3 ADCY1 ADCYAP1 ADGRE5 ADORA2A ADRB1 AEBP1 AGRN AGTR1 AHCYL1 AHI1 AHR AHRR AIF1 AIP AIRE AJUBA AKAP13 AKAP6 ALK ALOX12 AMBN AMBP AMOTL2 AMPH ANGPT1 ANGPTL1 ANGPTL3 ANKH ANXA4 AR ARAF ARF1 ARF5 ARFGEF1 ARFGEF2 ARID1A ARID4A ARID5A ARK2C ARNT ARRB1 ATG16L1 ATM ATP2B4 ATP5F1E ATP8A2 AVP AVPR2 B3GAT2 BACE1 BAG1 BAG4 BAMBI BANF1 BBS2 BCAT2 BCL2 BCL2L14 BIN1 BLNK BMAL1 BMP1 BMP4 BPIFA1 BRAF BRAT1 BRD2 BRD7 BSG C1QTNF9 C5 C5AR1 C7 C9 CA3 CACNA1C CALCA CALR CAMK1 CAMK2A CAMK2B CAMK2D CAMK2N1 CAMK4 CARD9 CARM1 CARTPT CBX5 CCL14 CCL17 CCL3L1 CCL5 CCN2 CCN5 CCR5 CD14 CD200R1 CD2AP CD38 CD46 CD48 CD70 CD9 CD93 CDC34 CDH17 CDH5 CDK11B CDK14 CDK5 CDR2 CEACAM6 CEBPA CEBPB CFD CHADL CHD4 CHFR CHKA CHRM4 CHUK CIP2A CIRBP CISH CITED2 CLDN7 CLEC10A CLEC6A CLOCK CMA1 CMIP CNR1 COLQ COMMD1 CPEB1 CPNE3 CPXM1 CREB1 CRH CRKL CRY2 CSF1 CSF2RA CSHL1 CTF1 CTH CTHRC1 CTNNB1 CTR9 CTSB CTSG CUEDC2 CUL2 CUL7 CUX1 CXCL10 CXCL12 CXCL2 CXCL5 CYBB CYP11B2 CYP1A2 CYP1B1 CYP2B6 CYP2C19 CYP4F2 CYTH2 DAB2 DAB2IP DACH1 DAPP1 DAZ2 DCN DDB1 DDIT3 DET1 DHH DIO3 DLK1 DMAP1 DOK1 DOK4 DPP4 DPYD DPYSL3 DRD2 DSP DTX1 DUSP1 DUSP14 DUSP5 DUSP7 DUSP9 DYRK1A DYRK1B E2F6 EBF2 EBI3 EGF EGLN1 EGLN3 EHF EIF2S1 EIF3A EIF3E EIF3H EIF4G2 ELMOD1 ELMOD2 ELOB ENC1 EOMES EPAS1 EPHA2 EPHB1 EPOR EPS8 ERBB2 ERG ESRRA ETV5 EVL EXOC5 EZH2 F12 F13A1 FAF1 FANCA FASN FAU FBLN2 FBXO32 FCAR FEM1A FERMT1 FFAR1 FFAR3 FGF4 FGF5 FGF6 FHL1 FHL2 FHL3 FHL5 FKBP4 FLCN FLI1 FLNA FOSL1 FOXA2 FOXH1 FOXL2 FOXP1 FOXQ1 FRZB FYB1 FYB2 GAS2L3 GAST GATA4 GCA GEM GFPT1 GLI1 GLIPR2 GLIS2 GLRX GMEB1 GNAS GNAZ GPNMB GPRASP1 GPRC6A GRIN3A GRK4 GRM1 GRM5 GRP GRPR GSR GSTA4 HACE1 HAND2 HBEGF HCAR1 HCK HDAC4 HDAC8 HIC1 HIF1A HIF1AN HIF3A HINT1 HIPK1 HIPK3 HLA-E HLX HNF1A HNF4A HNF4G HNRNPU HOXA11 HOXA13 HOXA4 HOXB13 HOXC11 HOXC8 HOXC9 HOXD11 HRAS HSD11B1 HSD11B2 HSPB8 HSPD1 HTR1B HYOU1 IBTK ICAM1 IER3 IFIH1 IFNA10 IFNA14 IFNA16 IFNA17 IFNA21 IFNA4 IFNA5 IFNA6 IFNA7 IFNA8 IFNK IFNW1 IGF2 IGFBP4 IHH IKBKG IL17A IL17RA IL18 IL1A IL1R2 IL1RN IL21 IL21R IL23A IL27RA IL2RB IL36A IL37 IL5 IL6R IL6ST IL9 ILK IMPDH2 INHA INHBA INS IQGAP2 IRAK3 IRAK4 ITGA9 ITGB1 ITGB5 ITGB6 ITGB8 ITK JAK1 JMJD6 JPH4 JUN JUP KAT2A KAT5 KCNIP1 KCNN4 KDM4B KDM8 KIF4A KLK5 KMT2A KMT2D KNG1 KRT17 KSR2 L1CAM LAMA3 LAMC1 LAMTOR3 LAT LCK LCP2 LDB1 LDLR LEP LEPR LGR4 LGR5 LHX1 LHX2 LHX6 LIF LIFR LLGL2 LMO2 LMX1B LOX LPAR1 LRP1 LRPAP1 LRRFIP1 LRRK2 LRSAM1 LTA LTBR LTF LUM LY6K MACROH2A1 MAD2L2 MADD MAGED1 MAP2 MAP2K2 MAP2K6 MAP3K11 MAP3K2 MAP3K21 MAP3K7 MAP4K1 MAP4K5 MAPK1 MAPK13 MAPK7 MAPK8IP3 MAPT MARCHF7 MARK3 MATK MCAM MED1 MED15 MEF2A MEF2C MEOX2 MESP1 MGAT5 MITF MMP1 MMP14 MMP2 MRAS MRTFB MSR1 MSTN MTF2 MTMR6 MTNR1A MTNR1B MTUS1 MVP MYBPC3 MYLIP MYO16 MYOCD MYT1 MYZAP NAMPT NANOG NASP NCF1 NCF4 NCOA2 NCOA3 NCOA4 NCOA6 NCOR1 NDP NEK10 NEUROG1 NF1 NFAT5 NFATC4 NFIA NFKB2 NKX2-5 NLRC4 NLRP12 NMB NMBR NMNAT1 NMUR1 NMUR2 NONO NOTCH3 NOTCH4 NPAS4 NR0B1 NR1I2 NR1I3 NR2E1 NR5A2 NRAS NRBP2 NREP NRIP1 NSD1 NT5E NTF3 NTNG1 NTRK1 NTRK2 NTS NTSR1 NUP62 NYAP1 NYAP2 ODC1 OSM OTUB1 OTX2 OXT P2RY11 PADI2 PAK1 PANX3 PAQR3 PAX4 PAX8 PBX1 PCGF2 PCK1 PDE5A PDGFA PDK2 PDLIM2 PEBP1 PELI1 PELI3 PER2 PFKFB1 PGR PHLDB1 PIAS3 PIAS4 PIK3AP1 PITX1 PKP2 PLA2G2A PLAT PLAU PLAUR PLCD1 PLCE1 PLCG2 PLCZ1 PLXNB1 PLXND1 POMC POSTN PPARGC1A PPID PPIF PPIG PPP1CA PPP1R13B PPP1R13L PPP1R1B PPP1R9B PPP2R2C PRDM16 PRDM8 PRG2 PRKCD PRKCE PRKCQ PRKD1 PRKD2 PRKG1 PRLH PROKR1 PROX1 PRPF6 PRR5 PSMB8 PTAFR PTGES3 PTH PTHLH PTPN23 PTPN7 PTPRE PVR RAB1A RAC3 RAD54L2 RADIL RAF1 RANBP9 RAP1A RAP2B RARA RARB RARG RASA2 RASGRF1 RASGRF2 RASGRP1 RASSF1 RBL2 RBP4 RELA REN RET RETNLB RGCC RGL2 RGMB RGS16 RGS2 RIPK2 RLIM RNF111 RNF123 RNF4 ROR1 RPA2 RPL7A RPS4Y1 RPS6KA1 RPS6KA2 RPS6KA4 RPS6KA5 RRAS RRAS2 RXFP1 RXRA S1PR3 SART1 SATB2 SAV1 SCX SDC3 SDC4 SEMA7A SEMG2 SERP1 SERPINB5 SETD7 SFN SFRP1 SFRP4 SFTPA1 SGK1 SH2B1 SH2B2 SHARPIN SIKE1 SIRPA SIRT3 SIX5 SLC16A2 SLC4A7 SLC51A SLC52A1 SLC7A2 SLCO1C1 SLIRP SMAD4 SMAD7 SMARCA4 SMARCC1 SMARCD3 SMARCE1 SMO SMPD1 SMURF1 SNAI1 SNAI2 SOAT1 SOCS6 SORBS3 SOSTDC1 SOX2 SOX9 SPARC SPDEF SPHK1 SPINT2 SPRY4 SPZ1 SQSTM1 SRA1 SRC SRSF6 SST ST6GAL1 ST6GALNAC1 ST8SIA1 STAM STAT4 STAT5B STAU1 STC1 STK38 STK4 STK40 STX1A STX4 SUFU SULF1 SULT1E1 SUMO1 SUN3 SUPT5H SUZ12 SV2C SYN1 SYN2 TAC1 TAF4 TAF4B TANK TARBP2 TAX1BP1 TBX5 TBXA2R TCF4 TCF7 TEAD1 TEAD2 TERF2IP TFAP2C TFRC TGFB1 TGFB1I1 TGFB3 TGFBR2 TGIF1 THBS1 THRA THY1 TIFA TINCR TLE1 TLE4 TMF1 TMSB4X TNFAIP6 TNFAIP8 TNFRSF8 TNFSF11 TNFSF12 TNIP1 TNK2 TNS3 TP53BP2 TREM2 TRHR TRIB3 TRIM25 TRIP12 TRPM2 TRPS1 TSG101 TSHZ3 TSLP TWIST1 TWIST2 TXK TXN TXNRD1 UBA1 UBA3 UBA7 UBR2 UCN2 UFL1 ULBP2 USP12 USP20 USP21 USP28 USP43 USP5 UXT VAV1 VAV3 VCAM1 VCAN VEGFA VGF VHL VIM VIP VLDLR VSNL1 VTN WDTC1 WLS WNT3A WNT4 WNT7A WSB1 WWC1 XDH YAP1 YWHAH ZBTB7A ZNF217 ZNF366 ZNF423
Column: elife-64430-supp2.xlsx-Causal_Networks-Causal_Networks_for_My_Projects-_20200928_Brad_Johnson-_mut_vs_wt_d702factor_2x_q05

Paper: PMC9200405
